Gene lists read by software from the paper's tables and supplementary files (Rummagene). Names were converted to human gene symbols, whatever the organism studied; row order is not kept.

Genes (1446): A1BG A2M AACS AARS1 AARSD1 ABCE1 ABCF3 ABCG2 ABHD14B ABHD17B ABHD17C ABI1 ABRAXAS2 ACAT2 ACE ACLY ACO1 ACOT1 ACP1 ACP3 ACR ACRBP ACSBG2 ACSL1 ACSS2 ACTB ACTBL2 ACTC1 ACTN1 ACTN4 ACTR1A ACTR2 ACTR3 ADAM10 ADAM7 ADAM9 ADGRG2 ADH5 ADIRF ADSL ADSS2 AFDN AFM AGL AGRN AGRP AHCY AHCYL1 AHNAK AHSA1 AHSG AIMP2 AK1 AKAP10 AKAP12 AKAP4 AKAP7 AKR1A1 AKR1B1 AKR7A2 AKT1 ALAD ALB ALDH1A1 ALDH1A3 ALDH7A1 ALDH9A1 ALDOA ALDOC ALOX15B ALPL AMBP ANKFY1 ANKRD18B ANO6 ANO7 ANPEP ANXA1 ANXA11 ANXA2 ANXA3 ANXA4 ANXA5 ANXA6 ANXA7 AOC1 AOX1 AP1B1 AP1G1 AP1G2 AP1M2 AP1S1 AP2A1 AP2A2 AP2B1 AP2M1 AP2S1 AP3B1 AP3D1 APCS APEH APH1A APOA1 APOA2 APOA4 APOD APOE APP APPL1 APPL2 APRT AQP2 AQP5 ARAF ARCN1 ARF3 ARF4 ARF5 ARF6 ARFGAP3 ARFGEF2 ARFGEF3 ARHGAP1 ARHGAP6 ARHGDIA ARHGEF16 ARL1 ARL3 ARL8A ARL8B ARPC1A ARPC1B ARPC2 ARPC3 ARPC4 ARPIN ARRB1 ARRDC1 ASMTL ASRGL1 ASXL1 ATG4B ATG5 ATIC ATP11B ATP13A4 ATP1A1 ATP2B1 ATP6AP1 ATP6AP2 ATP6V0A1 ATP6V0C ATP6V0D1 ATP6V1A ATP6V1B2 ATP6V1C1 ATP6V1E1 ATP6V1G1 ATP6V1H ATP8A1 ATP8B1 ATP9A ATXN10 AZGP1 B2M BACE2 BAG2 BAG6 BAIAP2 BAIAP2L1 BANF1 BASP1 BCAS1 BKGD BLVRA BLVRB BOLA2 BPIFB1 BPNT1 BROX BSG BSPRY BTD BZW1 C1RL C1orf116 C3 C6orf132 C9orf152 CA4 CAB39 CAB39L CACHD1 CACNA2D1 CADPS2 CALM2 CALR CAMK1 CAMK2D CAMKK2 CAMP CAND1 CANT1 CANX CAP1 CAPG CAPN1 CAPN2 CAPN5 CAPNS1 CAPS CAPZA1 CAPZA2 CAPZB CARS1 CASP6 CASP7 CAST CAT CBR1 CBR3 CC2D1B CCNY CCS CCT2 CCT3 CCT4 CCT5 CCT6A CCT7 CCT8 CD151 CD177 CD2AP CD36 CD38 CD46 CD47 CD55 CD59 CD63 CD81 CD82 CD9 CDC37 CDC42 CDC50A CDC50B CDH1 CDK13 CDK5 CEACAM1 CERT1 CES5A CFL1 CHID1 CHMP1A CHMP1B CHMP2A CHMP3 CHMP4A CHMP4B CHMP5 CHMP6 CIAO3 CIB1 CKAP5 CKB CLDN3 CLIC1 CLIC3 CLIC4 CLTA CLTC CLU CMBL CMPK1 CNDP2 CNP COASY COL18A1 COMT COPA COPB1 COPB2 COPE COPG1 COPS2 COPS3 COPS4 COPS5 COPS6 COPZ1 CORO1B COTL1 CPE CPM CPNE1 CPNE3 CPNE4 CPO CPPED1 CPZ CRABP2 CRACR2A CRB3 CRIP2 CRISP1 CRK CRKL CRTAC1 CRYAB CRYL1 CRYM CRYZ CSDE1 CSE1L CSNK1A1 CSNK2A1 CSNK2A2 CSNK2B CSRP1 CST3 CST4 CSTB CTNNB1 CTTN CUL1 CUL3 CUL4A CYB561 CYBRD1 CYFIP1 DARS1 DBI DBNL DCD DCPH1 DCTN1 DCTN2 DCXR DDAH1 DDAH2 DDB1 DDI2 DDT DDX1 DDX19A DDX19B DDX3Y DEFA1 DEFB105A DEFB126 DEFB129 DENND3 DENR DHRS7 DIAPH1 DMXL1 DNAJA1 DNAJA2 DNAJA4 DNAJB1 DNAJB2 DNAJC13 DNAJC5 DNAJC7 DNM1L DNM2 DNPEP DNPH1 DOP1B DPEP3 DPP3 DPP4 DPYSL3 DRG2 DSP DSTN DUOX1 DYNC1H1 DYNC1I2 DYNC1LI1 DYNC1LI2 DYNLL2 ECM1 EDIL3 EEF1A1 EEF1A2 EEF1B2 EEF1G EEF2 EEF2K EFEMP1 EFHD2 EFR3A EHD1 EHD4 EIF2B1 EIF2S1 EIF2S2 EIF2S3 EIF3A EIF3B EIF3C EIF3D EIF3E EIF3H EIF3L EIF3M EIF4A1 EIF4A2 EIF4G1 EIF4H EIF5A EIF6 ELAPOR1 ELMO3 ELOC ELP2 ELSPBP1 EML2 ENO1 ENOPH1 ENOSF1 ENPP3 ENTPD2 ENTPD3 EPHX2 EPPK1 EPRS1 EPS15 EPS8 EPS8L1 EPS8L2 ERGIC1 ERP44 ESD ETF1 EXOC1 EXOC2 EXOC3 EXOC4 EXOC5 EXOC6 EXOC7 EXOC8 EZR FABP5 FAM114A1 FAM168B FAM177A1 FANCB FASN FBLN2 FBP1 FBXL20 FBXL8 FCGBP FDPS FGA FGB FGG FKBP1A FKBP4 FKBP5 FLII FLNB FLOT1 FLOT2 FN1 FNBP1L FNTA FOLH1 FSTL1 FTH1 G6PD GAA GALC GALE GALK1 GALK2 GALM GAMT GANAB GAPDH GART GAS6 GBE1 GBF1 GCA GCLC GCN1 GCNT2 GDI1 GDI2 GET3 GFPT1 GFUS GGT1 GIPC1 GLA GLB1 GLIPR2 GLO1 GLOD4 GLRX GLRX3 GLTP GMDS GMPPA GMPPB GMPR GNA11 GNA13 GNAI1 GNAI2 GNAI3 GNAO1 GNAQ GNAS GNB1 GNB2 GNE GNG10 GNG12 GNG4 GNG5 GNL1 GNMT GNPDA1 GNPNAT1 GOLGA7 GOLPH3 GOT1 GP2 GPC1 GPC4 GPD1L GPI GPRC5B GPRC5C GPS1 GPX1 GPX4 GRB2 GRHPR GRK2 GSDMD GSN GSPT1 GSR GSS GSTA1 GSTM1 GSTM2 GSTM3 GSTO1 GSTP1 GSTT1 GSTT2 GYS1 H2AZ1 H2BC1 H2BC12 H3-3A H3-5 H4C1 HAGH HBB HDHD2 HDLBP HEBP1 HEBP2 HEXA HEXB HGD HGS HID1 HINT1 HINT3 HK1 HLA-B HLCS HMGCS1 HNMT HNRNPK HOMER2 HOOK1 HP HPRT1 HPX HRNR HSP90AA1 HSP90AB1 HSP90B1 HSPA13 HSPA1B HSPA2 HSPA4 HSPA4L HSPA5 HSPA8 HSPB1 HSPH1 HTATIP2 HUWE1 HYOU1 IARS1 IDE IDH1 IDI1 IFITM1 IFITM3 ILK IMPA1 INPP5A IPO5 IPO7 IPO9 IQGAP1 IQGAP2 IRF6 ISOC1 IST1 ITCH ITFG1 ITLN1 ITM2B JPT2 KARS1 KCNK6 KIAA0513 KIF13B KIF1A KIF2A KIF3A KIF5A KIF5B KIF5C KLC1 KLC2 KLC4 KLK2 KLK3 KPNB1 KRAS KRT1 KRT10 KRT18 KRT2 KRT8 KRT9 LAMA5 LAMB2 LAMC1 LAMP1 LAMP2 LANCL1 LANCL2 LAP3 LARS1 LASP1 LCP1 LDHA LDHB LDHC LGALS3 LGALS3BP LGMN LIN7C LIPG LIPI LMAN1 LMAN2 LPAR3 LPL LPP LRATD2 LRBA LRRC37B LRRC47 LRRC57 LRRFIP1 LRSAM1 LSR LSS LTA4H LTF LYN LYPLA1 LYPLA2 LYPLAL1 MADD MAGED2 MAMDC2 MAN2C1 MANBA MAP2K1 MAP2K2 MAP2K4 MAPK1 MAPK3 MAPK9 MAPRE1 MARCKS MARCKSL1 MAT2A MAT2B MCTS1 MDH1 MDK MEAK7 METAP1 MFGE8 MGAM MIF MINDY2 MINK1 MLPH MME MMP2 MMS19 MON2 MPDZ MPI MPO MPST MRI1 MROH1 MSMB MSN MSRA MT2A MTAP MTHFD1 MTPN MUC15 MUC5B MUC6 MVB12A MVB12B MVD MVK MVP MXRA5 MYADM MYH10 MYH14 MYH9 MYL12A MYL6 MYLK MYLK3 MYO1B MYO1C MYO1D MYO1E MYO3B MYO5A MYO5B MYO5C MYO6 MYOF NAGK NAMPT NANS NAP1L1 NAP1L4 NAPA NAPG NAPRT NARS1 NAT1 NAXE NBEAL1 NCKAP1 NCSTN NDRG1 NDRG2 NDRG3 NEDD4 NEDD4L NEDD8 NEFH NEU1 NHERF1 NHERF2 NHLRC2 NHSL3 NIBAN1 NIBAN2 NIF3L1 NIT1 NIT2 NLRP5 NME1 NOL3 NPC2 NPDC1 NPEPPS NPNT NPR3 NRAS NRBP1 NRDC NSF NSFL1C NT5C2 NT5DC1 NT5E NUBP2 NUCB1 NUCB2 NUDC NUDCD2 NUDT2 NUDT4 NUTF2 OAS2 OCRL OLA1 OLFM4 OPLAH ORM1 ORM2 OSBP OSBPL2 OSBPL9 OSTF1 OTUB1 OXSR1 P2RX4 P4HB PA2G4 PABPC1 PABPC3 PACSIN2 PACSIN3 PAEP PAFAH1B1 PAFAH1B2 PAFAH1B3 PAICS PAK2 PAK4 PALS1 PANK4 PARK7 PATE1 PATE2 PATE3 PATE4 PATJ PCBD1 PCBP1 PCBP2 PCLO PCMT1 PCYT2 PDCD10 PDCD4 PDCD6 PDCD6IP PDE11A PDE9A PDIA3 PDLIM5 PDXK PEA15 PEBP1 PEF1 PEPD PEX19 PFDN2 PFKL PFKP PFN1 PFN2 PGAM1 PGAP6 PGC PGD PGK1 PGK2 PGLS PGM1 PGM2 PGM3 PHGDH PHKB PHPT1 PHYHD1 PI4KA PICK1 PIK3CB PIK3R1 PIP PIP4K2C PITHD1 PITPNA PITPNB PKM PLA1A PLA2G2A PLA2G7 PLAA PLEKHB2 PLIN3 PLOD1 PLOD3 PLPP1 PLS3 PLSCR1 PM20D2 PMM2 PMVK PNP PODXL POLQ PPA1 PPA2 PPCS PPIA PPIB PPIL3 PPL PPM1A PPM1B PPM1H PPME1 PPP1CA PPP1CB PPP1CC PPP1R7 PPP2CA PPP2R1A PPP2R2A PPP2R5D PPP3CA PPP6C PPP6R3 PPT1 PRDX1 PRDX2 PRDX4 PRDX5 PRDX6 PRELP PREP PRKAA1 PRKACA PRKACB PRKAR1A PRKAR2A PRKAR2B PRKCD PRKCI PRKCSH PRKD1 PRKG2 PRMT5 PROM1 PROM2 PRPS1 PRPS1L1 PRPS2 PRPSAP2 PRRT1B PRSS8 PRUNE2 PRXL2B PSAP PSAT1 PSCA PSEN1 PSMA1 PSMA2 PSMA3 PSMA4 PSMA5 PSMA6 PSMA7 PSMB1 PSMB2 PSMB3 PSMB4 PSMB5 PSMB6 PSMC1 PSMC2 PSMC3 PSMC4 PSMC5 PSMC6 PSMD1 PSMD10 PSMD11 PSMD12 PSMD13 PSMD14 PSMD2 PSMD3 PSMD4 PSMD5 PSMD6 PSMD7 PSMD8 PSME1 PSME2 PTER PTGES3 PTGR1 PTGR2 PTP4A2 PTPA PTPN11 PTPN23 PTPN3 PTPN6 PTPRJ PTPRS PTRHD1 PTTG1IP PURA PYGB PYGL QDPR QPCT RAB10 RAB11B RAB11FIP1 RAB13 RAB14 RAB15 RAB18 RAB1A RAB1B RAB21 RAB22A RAB23 RAB25 RAB27A RAB27B RAB29 RAB2A RAB2B RAB35 RAB3A RAB3B RAB3D RAB43 RAB4A RAB5A RAB5B RAB5C RAB6A RAB7A RAB8A RAB8B RABEP1 RABEP2 RABGAP1 RABGGTA RABL6 RAC1 RACK1 RAD23B RALB RAN RANBP1 RAP1A RAP1B RAP1GAP RAP1GDS1 RAP2B RAP2C RARS1 RASEF RBBP9 RCAN3 RDH11 RDX RELA RFFL RHEB RHOA RHOC RHOG RHPN2 RIC8A RNASE4 RNH1 RNPEP RO60 ROCK1 RP2 RPL10 RPL10A RPL12 RPL13 RPL15 RPL18 RPL18A RPL19 RPL28 RPL3 RPL30 RPL4 RPL6 RPL7 RPL7A RPLP1 RPLP2 RPN1 RPS10 RPS11 RPS12 RPS13 RPS15A RPS16 RPS18 RPS2 RPS20 RPS27 RPS3 RPS3A RPS4X RPS6KA1 RPS6KA3 RPS8 RPS9 RPSA RRAS RRAS2 RTCA RTCB RUFY1 RUVBL1 RUVBL2 S100A11 S100A8 S100A9 SACS SBDS SCAMP1 SCAMP2 SCARB1 SCARB2 SCFD1 SCPEP1 SCRN1 SCRN2 SDCBP SEC13 SEC14L2 SEC31A SELENBP1 SEMA3C SEMA3F SEMG1 SEMG2 SERINC1 SERINC2 SERINC3 SERINC5 SERPINA1 SERPINA5 SERPINB5 SERPINB6 SETD7 SFN SGSM2 SGSM3 SGTA SH3BGRL SH3BGRL2 SH3BGRL3 SH3GL2 SH3GLB2 SHMT1 SHTN1 SI SIL1 SKIC2 SKIC3 SKP1 SLAIN2 SLC11A2 SLC15A1 SLC15A2 SLC16A1 SLC18A2 SLC1A1 SLC1A5 SLC22A23 SLC22A3 SLC26A2 SLC26A3 SLC2A14 SLC2A5 SLC30A4 SLC31A1 SLC34A2 SLC35F2 SLC36A1 SLC39A2 SLC3A2 SLC44A1 SLC44A2 SLC44A4 SLC52A3 SLC5A1 SLC5A12 SLC5A6 SLC5A8 SLC5A9 SLC6A14 SLC7A2 SLC7A4 SLK SLPI SMIM24 SMPD1 SMPDL3B SMS SNAP23 SND1 SNF8 SNX1 SNX5 SNX6 SNX9 SOD1 SOD3 SORD SPAG9 SPART SPINK2 SPINT1 SPINT3 SPON2 SPPL2A SPR SPTAN1 SPTBN1 SRC SRI ST13 STAM2 STAMBP STARD10 STAT1 STAT3 STAT6 STEAP2 STEAP4 STIP1 STK24 STK38L STK39 STOM STX12 STX3 STXBP1 STXBP2 STXBP5 SUGT1 SULT2B1 SVIP SWAP70 SYNCRIP SYNGR2 SYPL1 SYT1 SYT7 SYTL1 SYTL3 SYTL4 TACC2 TAGLN2 TALDO1 TAOK3 TARS1 TBC1D10A TBC1D4 TBC1D9B TBCA TC2N TCP1 TECPR1 TES TF TFG TGFBR3 TGM2 TGM4 THBS4 THOP1 THSD4 TIMP1 TIMP3 TJP2 TKFC TKT TLN1 TMBIM1 TMC4 TMC5 TMCO4 TMED10 TMED2 TMED7 TMED9 TMEFF2 TMEM150C TMEM63A TMPRSS2 TNFSF10 TNPO1 TNPO2 TOLLIP TOM1 TOM1L1 TOM1L2 TPD52 TPI1 TPM4 TPMT TPP1 TPP2 TPT1 TRADD TRAFD1 TRAPPC3 TRIM25 TRPM8 TSG101 TSN TSPAN1 TSPAN14 TSPAN6 TSPAN8 TSPAN9 TSTD1 TTC3 TTC38 TTC39A TTLL12 TTR TTYH3 TUBA1A TUBA1B TUBA1C TUBA4A TUBB TUBB4B TUBB8 TWF1 TWF2 TXN TXNDC16 TXNDC17 TXNL1 TYMP UAP1 UAP1L1 UBA1 UBA3 UBA5 UBA6 UBC UBE2D3 UBE2K UBE2L3 UBE2N UBE2O UBE2V1 UBE2V2 UBE2Z UBL3 UBQLN2 UBR4 UBXN6 UCHL1 UCHL3 UCHL5 UEVLD UGDH UGP2 UMAD1 UNC13B UNC45A USO1 USP14 USP5 USP7 USP9X USP9Y VAMP2 VAMP8 VASP VAT1 VCL VCP VPS13C VPS25 VPS26A VPS28 VPS29 VPS35 VPS36 VPS37B VPS37C VPS4A VPS4B VTA1 VTN VWA1 WARS1 WASF2 WASHC2C WASHC4 WASHC5 WBP2 WDR1 WDR7 WFDC2 WFDC8 WFDC9 XPNPEP1 XPO1 XPO7 YARS1 YBX1 YES1 YKT6 YWHAB YWHAE YWHAG YWHAH YWHAQ YWHAZ ZC3HAV1 ZFAND2B ZG16B
Column: 42003_2022_4349_MOESM4_ESM.xlsx-Total_Minus_Surf_SF-sEVs_up-Gene_name
Caption: and (iii) supernatant proteins left after isolation of surface proteins (Total minus Surface) (Figs. **1**)  Supplementary Data 1

Genes (656): AARS1 ABHD14B ABI1 ACAT2 ACE ACLY ACO1 ACP3 ACTB ACTN1 ACTN4 ACTR1A ACTR3 ACY1 ADAM10 ADGRG2 ADH5 ADIRF AFDN AFM AHCY AHCYL1 AHNAK AHSG AK1 AKAP12 AKAP7 AKR1A1 AKR1B1 AKR7A2 ALAD ALB ALDH1A1 ALDH1A3 ALDH7A1 ALDH9A1 ALDOA ALDOC ALOX15B ANO7 ANPEP ANXA1 ANXA11 ANXA13 ANXA2 ANXA3 ANXA4 ANXA5 ANXA6 ANXA7 AP1B1 AP1M2 APEH APOD APPL2 APRT ARF3 ARF6 ARFIP1 ARHGAP1 ARHGDIA ARL8B ARPC1B ARPC2 ARPC3 ARPC4 ARRDC1 ATIC ATP6AP1 ATP6V0A1 ATP6V0D1 ATP6V1A ATP6V1B2 ATP6V1C1 ATP6V1E1 ATP8A1 ATP8B1 ATP9A AZGP1 BAIAP2 BAIAP2L1 BASP1 BCAS1 BKGD BLVRB C1orf116 C6orf132 CA4 CAB39 CAB39L CACNA2D1 CALM2 CALR CAMK1 CAMP CAND1 CAP1 CAPG CAPN1 CAPN2 CAPN5 CAPNS1 CAPS CAPZA1 CAPZB CAST CAT CBR1 CCT2 CCT3 CCT4 CCT5 CCT6A CCT7 CCT8 CD151 CD177 CD2AP CD38 CD47 CD63 CD81 CD82 CD9 CDC37 CDC42 CDC50A CDC50B CFL1 CHID1 CHMP2A CHMP3 CHMP4B CHMP6 CIB1 CKB CLIC1 CLTC CLU CMPK1 CNDP2 CNP COPA CORO1B COTL1 CPE CPM CPNE3 CPZ CRACR2A CRB3 CRYAB CRYL1 CRYM CRYZ CSRP1 CST1 CST3 CST4 CSTB CTTN CUL4A CYB561 CYFIP1 DBI DBNL DCD DCTN2 DCXR DDAH1 DDT DEFA1 DENR DNAJA2 DNAJB2 DNAJC5 DNM2 DNPEP DOP1B DPP3 DPP4 DPYS DSG1 DSP DSTN DYNC1H1 DYNC1I2 DYNLL2 EDIL3 EEF1A1 EEF1G EEF2 EFHD2 EHD1 EHD4 EIF4A1 EIF4A2 EIF4E EIF4H EIF5A ELSPBP1 EML2 ENO1 ENPP3 EPDR1 EPHX2 EPS8L2 ERGIC1 ESD EZR FAM177A1 FASN FBP1 FDPS FGA FKBP1A FKBP4 FLG2 FLNB FLOT1 FLOT2 FN1 FNTA FOLH1 FTH1 FTL FUT3 GAA GANAB GAPDH GAS6 GCA GDI1 GDI2 GFPT1 GFUS GGCT GGT1 GLIPR2 GLO1 GLOD4 GMPPA GMPR GNA11 GNAI2 GNAI3 GNAO1 GNAS GNB1 GNG12 GNMT GOT1 GP2 GPD1L GPI GPRC5B GPRC5C GPX4 GRB2 GRHPR GSN GSR GSS GSTA1 GSTM1 GSTM2 GSTM3 GSTO1 GSTP1 GSTT1 H2AC12 HAGH HDHD2 HDLBP HEBP1 HEBP2 HGD HID1 HINT1 HP HPRT1 HPX HRNR HSP90AA1 HSP90AB1 HSP90B1 HSPA1B HSPA2 HSPA4 HSPA5 HSPA8 HSPB1 HSPD1 HSPH1 HYOU1 IAH1 IDH1 IDI1 IQGAP1 IQGAP2 ISOC1 IST1 KIF5B KIF5C KLC1 KLC2 KLK2 KLK3 KPNB1 KRT1 KRT10 KRT13 KRT14 KRT16 KRT19 KRT2 KRT5 KRT6A KRT76 KRT8 KRT9 LAMP1 LAMP2 LAP3 LASP1 LCP1 LDHA LDHB LGALS3 LGALS3BP LIN7C LIPG LPL LRRFIP1 LTF LYN MADD MAPK1 MAPRE1 MARCKS MARCKSL1 MAT2B MDH1 MEAK7 MFGE8 MGAM MLPH MME MPO MSN MTAP MUC15 MUC6 MVB12A MYH9 MYL6 MYO1C MYO1D MYOF NAGK NAMPT NANS NAPA NAPG NARS1 NAXE NCKAP1 NCSTN NDRG1 NEDD4L NEFH NHERF1 NHERF2 NIBAN1 NIBAN2 NME1 NOL3 NPDC1 NPEPPS NSF NSFL1C NT5C2 NT5E NUCB1 NUCB2 NUTF2 OLFM4 OSTF1 OTUB1 OXSR1 P4HB PABPC3 PACSIN2 PAFAH1B1 PAFAH1B2 PAFAH1B3 PAICS PARK7 PATJ PCBD1 PCBP1 PCMT1 PDCD10 PDCD6 PDCD6IP PDIA3 PDLIM5 PDXK PEA15 PEBP1 PEF1 PEPD PFDN2 PFN1 PFN2 PGAM1 PGC PGD PGK1 PGK2 PGLS PGM1 PGM2 PGM3 PHGDH PHPT1 PIN1 PIP PITPNA PKM PLA1A PLIN3 PLOD1 PLPP1 PLS3 PM20D2 PNP PPIA PPM1B PPP1CA PPP1R7 PPP2CB PPP2R1A PPP2R2A PPP3CA PPP3R1 PRDX1 PRDX2 PRDX4 PRDX5 PRDX6 PRKACA PRKACB PRKAR2A PRKG2 PROM2 PRSS1 PRSS8 PSAT1 PSEN1 PSMA1 PSMA3 PSMA5 PSMA6 PSMA7 PSMB1 PSMB4 PSMC3 PSMC5 PSMD13 PSMD2 PSMD3 PSMD6 PSMD8 PSME1 PSME2 PTER PTGDS PTGR1 PTPRJ PTRHD1 PYGB QDPR RAB10 RAB11B RAB13 RAB14 RAB1A RAB1B RAB21 RAB25 RAB27A RAB27B RAB2A RAB35 RAB3A RAB3B RAB3D RAB5A RAB5B RAB5C RAB6A RAB7A RAB8A RAB8B RAC1 RAD23B RALB RAN RAP1B RASEF RDX RHOA RNH1 RNPEP RPLP2 RPS20 RPS4X RRAS RRAS2 S100A11 S100A8 S100A9 SCAMP1 SCAMP2 SCARB2 SCRN1 SDCBP SDF4 SEC14L2 SELENBP1 SEMA3C SEMG1 SEMG2 SERPINA5 SERPINB6 SFN SHTN1 SI SIDT1 SLAIN2 SLC15A1 SLC15A2 SLC16A1 SLC18A2 SLC1A5 SLC26A2 SLC2A14 SLC2A5 SLC36A1 SLC3A2 SLC44A4 SMIM24 SMPDL3B SMS SNAP23 SND1 SOD1 SOD3 SORD SPON2 SPR SRC SRI ST13 STARD10 STAT3 STEAP2 STEAP4 STIP1 STK24 STK39 STX12 STX3 STXBP1 STXBP2 SULT2B1 SYT1 SYT7 SYTL1 SYTL4 TACC2 TAGLN2 TALDO1 TARS1 TBCA TC2N TCP1 TFG TGM4 TKFC TKT TLN1 TMBIM1 TMC5 TMED10 TMED2 TMEM63A TMPRSS2 TOLLIP TOM1 TOM1L2 TPD52 TPI1 TPM4 TPT1 TSG101 TSPAN1 TSPAN6 TSPAN8 TSTD1 TTLL12 TTR TUBA1B TUBB TUBB4B TWF1 TWF2 TXN TXNDC17 TXNL1 UBA1 UBC UBE2L3 UBE2N UBE2V1 UGDH UGP2 UMAD1 UNC13B USP14 USP5 VAMP3 VAMP8 VASP VAT1 VBP1 VCL VCP VPS28 VPS35 VPS36 VPS37B VPS4B VTN VWA1 WARS1 WDR1 XPNPEP1 YBX1 YWHAB YWHAE YWHAG YWHAQ YWHAZ ZG16B
Column: 42003_2022_4349_MOESM4_ESM.xlsx-Surface_of_PC3_exosome-Gene_name
Caption: and (iii) supernatant proteins left after isolation of surface proteins (Total minus Surface) (Figs. **1**)  Supplementary Data 1

Genes (1086): A1BG AACS AARS1 ABCE1 ABCG2 ABHD14B ABI1 ACAT2 ACE ACLY ACO1 ACP1 ACP3 ACTB ACTN1 ACTN4 ACTR1A ACTR2 ACTR3 ADAM7 ADAM9 ADGRG2 ADH5 ADIRF ADSS2 AFDN AFM AGL AGRN AGTRAP AHCY AHCYL1 AHNAK AHSA1 AHSG AK1 AKAP12 AKAP7 AKR1A1 AKR1B1 AKR7A2 AKT1 ALAD ALB ALDH1A1 ALDH1A3 ALDH7A1 ALDH9A1 ALDOA ALDOC ALOX15B AMD1 ANKFY1 ANO1 ANO6 ANO7 ANPEP ANXA1 ANXA11 ANXA13 ANXA2 ANXA3 ANXA4 ANXA5 ANXA6 ANXA7 AOX1 AP1B1 AP1G1 AP1M2 AP1S1 AP2A1 AP2A2 AP2M1 AP2S1 AP3B1 AP3D1 APEH APOBEC3C APOD APPL1 APPL2 APRT ARAF ARCN1 ARF3 ARF4 ARF5 ARF6 ARFGEF1 ARFGEF2 ARFGEF3 ARHGAP1 ARHGAP6 ARHGDIA ARL3 ARL8B ARPC1A ARPC1B ARPC2 ARPC3 ARPC4 ARRB1 ARRDC1 ASL ASMTL ASRGL1 ATG4B ATG5 ATIC ATP2B1 ATP6V0A1 ATP6V0D1 ATP6V1A ATP6V1B2 ATP6V1C1 ATP6V1E1 ATP6V1H ATP8A1 ATP8B1 ATP9A ATXN10 AZGP1 B2M BACE2 BAIAP2 BAIAP2L1 BANF1 BASP1 BAX BCAS1 BKGD BLVRA BLVRB BOLA2 BPNT1 BROX BSG BZW1 C11orf52 C1orf116 C6orf132 CA4 CAB39 CAB39L CACNA2D1 CAD CADPS2 CALM2 CALR CAMK1 CAMK2D CAMP CAND1 CAP1 CAPG CAPN1 CAPN2 CAPN5 CAPNS1 CAPS CAPZA1 CAPZA2 CAPZB CASP7 CAST CAT CBR1 CBR3 CCT2 CCT3 CCT4 CCT5 CCT6A CCT7 CCT8 CD151 CD177 CD2AP CD38 CD47 CD59 CD63 CD81 CD82 CD9 CDC37 CDC42 CDC50A CDC50B CDH1 CFL1 CHMP1A CHMP2A CHMP2B CHMP3 CHMP4A CHMP4B CHMP5 CHMP6 CIAO1 CIB1 CKAP5 CKB CLDN4 CLIC1 CLIC4 CLTA CLTC CLU CMBL CMPK1 CNDP2 CNP COASY COLEC12 COMMD2 COMT COPA COPB1 COPB2 COPE COPG1 COPS2 COPS3 COPS5 COPS6 CORO1B COTL1 CPE CPM CPNE1 CPNE3 CPNE4 CPPED1 CPZ CRACR2A CRB3 CRISP1 CRK CRYAB CRYL1 CRYM CRYZ CSDE1 CSE1L CSNK2A1 CSNK2B CSRP1 CSTB CTNNB1 CTTN CUL1 CUL3 CYB561 CYBRD1 CYFIP1 DAAM1 DARS1 DBI DBNL DCD DCTN1 DCTN2 DCXR DDAH1 DDAH2 DDB1 DDI2 DDT DDX3Y DEFA1 DEFB126 DENR DHRS7 DIAPH1 DMXL1 DNAJA1 DNAJB1 DNAJB2 DNAJC5 DNAJC7 DNM1L DNM2 DNPEP DOP1B DPEP3 DPP3 DPP4 DPYS DPYSL3 DSP DSTN DUOX1 DYNC1H1 DYNC1I2 DYNC1LI1 DYNC1LI2 DYNLL2 EDIL3 EEF1A1 EEF1A2 EEF1G EEF2 EFHD2 EHD1 EHD4 EIF2S1 EIF2S2 EIF2S3 EIF3B EIF3E EIF3H EIF3L EIF4A1 EIF4A2 EIF4G1 EIF4H EIF5A EIF6 ELAPOR1 ELOC ELP1 ELP2 ELSPBP1 EML2 ENO1 ENOPH1 ENOSF1 ENPP3 ENTPD2 EPHX2 EPRS1 EPS8 EPS8L1 EPS8L2 ERGIC1 ESD ETF1 EXOC1 EXOC2 EXOC3 EXOC4 EXOC5 EXOC6 EXOC7 EXOC8 EZR FABP5 FAM114A1 FAM177A1 FASN FBLN2 FBP1 FBXL20 FBXL8 FDPS FGA FKBP4 FKBP5 FLII FLNB FLOT1 FLOT2 FN1 FNBP1L FNTA FOLH1 FRMPD3 FSTL1 G6PD GAA GALK2 GANAB GAPDH GART GAS6 GBE1 GBF1 GCA GCLC GCN1 GDI1 GDI2 GFPT1 GFUS GGT1 GLIPR2 GLO1 GLOD4 GLRX GLTP GMDS GMPPA GMPPB GMPR GNA11 GNA13 GNAI1 GNAI2 GNAI3 GNAO1 GNAQ GNAS GNB1 GNB2 GNE GNG12 GNG4 GNG5 GNMT GNPDA1 GOLGA7 GOLPH3 GOT1 GP2 GPD1L GPI GPRC5B GPRC5C GPS1 GPX1 GPX4 GRB2 GRHPR GRK2 GSN GSPT1 GSR GSS GSTM1 GSTM2 GSTM3 GSTO1 GSTP1 GSTT1 GSTT2 H2AZ1 HAGH HARS1 HDHD2 HDLBP HEBP1 HEBP2 HGD HID1 HINT1 HINT3 HK1 HLA-B HMGCS1 HNRNPK HOMER2 HOOK1 HP HPCAL1 HPRT1 HPX HSP90AA1 HSP90AB1 HSP90B1 HSPA1B HSPA2 HSPA4 HSPA4L HSPA5 HSPA8 HSPB1 HSPH1 HTATIP2 HUWE1 IDE IDH1 IDI1 IFITM1 IMPA1 IPO5 IPO7 IQGAP1 IQGAP2 ISOC1 IST1 ITCH ITFG1 ITM2B KARS1 KIAA0513 KIF13B KIF2A KIF5B KIF5C KIFBP KLC1 KLC2 KLC4 KLK2 KLK3 KPNA4 KPNB1 KRAS KRT1 KRT10 KRT2 KRT8 KRT9 LAMB2 LAMP1 LAMP2 LAMTOR1 LANCL1 LANCL2 LAP3 LARS1 LASP1 LCP1 LDHA LDHB LDHC LGALS3 LGALS3BP LIN7C LMTK2 LPAR3 LPL LPP LRBA LRP2 LRRC47 LRRC57 LRRFIP1 LRSAM1 LSR LSS LTA4H LTF LYN LYPLA1 LYPLAL1 MADD MAGED2 MAN2C1 MAP2K1 MAP2K2 MAPK1 MAPK3 MARCKS MARCKSL1 MAT2B MCTS1 MDH1 MEAK7 METAP1 MFGE8 MGAM MINDY2 MLPH MME MMP2 MON2 MPDZ MPI MPST MRI1 MSN MT2A MTAP MTHFD1 MTMR9 MTPN MUC15 MUC6 MVB12A MVD MYH10 MYH14 MYH9 MYL12A MYL6 MYO1B MYO1C MYO1D MYO5C MYO6 MYOF NAGK NAMPT NANS NAP1L1 NAPA NAPG NAPRT NARS1 NAT1 NAXE NCKAP1 NCSTN NDRG1 NDRG2 NDRG3 NEDD4L NEFH NHERF1 NHERF2 NHLRC2 NIBAN1 NIBAN2 NIT1 NOL3 NPC2 NPDC1 NPEPPS NPNT NRDC NSF NSFL1C NT5C2 NT5DC1 NT5E NUCB2 NUDT4 NUTF2 OLA1 OLFM4 OPLAH OSBP OTUB1 OXR1 OXSR1 P2RX4 PABPC1 PACS1 PACSIN2 PACSIN3 PAEP PAFAH1B1 PAFAH1B2 PAFAH1B3 PAICS PAIP1 PAK4 PALS1 PANK4 PARK7 PARVA PATE1 PATE4 PATJ PCBD1 PCBP1 PCBP2 PCMT1 PCYT2 PDAP1 PDCD10 PDCD4 PDCD6 PDCD6IP PDE11A PDIA3 PDLIM5 PDPK1 PDXK PEA15 PEBP1 PEF1 PFKL PFKP PFN1 PFN2 PGAM1 PGAP6 PGC PGD PGGT1B PGK1 PGK2 PGLS PGM1 PGM2 PGM3 PHGDH PHPT1 PI4KA PICK1 PIP PIP4K2C PITHD1 PITPNA PKM PLA2G2A PLAA PLCD1 PLEC PLIN3 PLPP1 PLS1 PLS3 PLSCR1 PM20D2 PMM2 PMVK PNP PPA1 PPCS PPIA PPIB PPM1A PPM1H PPME1 PPP1CB PPP1R7 PPP2CA PPP2R1A PPP2R2A PPP2R5D PPP3CA PPP3R1 PPP6R3 PRDX1 PRDX2 PRDX5 PRDX6 PREP PRKAA1 PRKACA PRKACB PRKAR2A PRKAR2B PRKCD PRKCI PRKG2 PRMT5 PROM2 PRPS1 PRPS2 PRPSAP1 PRRT1B PRSS8 PRUNE2 PSAT1 PSCA PSEN1 PSMA1 PSMA2 PSMA3 PSMA4 PSMA5 PSMA6 PSMA7 PSMB1 PSMB2 PSMB3 PSMB4 PSMB5 PSMB6 PSMC1 PSMC2 PSMC3 PSMC5 PSMC6 PSMD1 PSMD11 PSMD12 PSMD13 PSMD2 PSMD3 PSMD4 PSMD5 PSMD6 PSME1 PSME2 PTGES3 PTGR1 PTGR2 PTP4A2 PTPA PTPN23 PTPRJ PTPRS PTRHD1 PYGB PYGL QDPR RAB10 RAB11B RAB13 RAB14 RAB18 RAB1A RAB1B RAB21 RAB23 RAB25 RAB27A RAB27B RAB29 RAB2A RAB35 RAB3B RAB3D RAB43 RAB5A RAB5B RAB5C RAB6A RAB7A RAB8A RAB8B RABGAP1 RABGGTA RABL6 RAC1 RACK1 RAD23B RALB RALGAPA2 RAN RAP1A RAP1B RAP1GDS1 RAP2B RARS1 RASEF RBBP9 RBP7 RDH11 RDX RFFL RHEB RHOA RHOG RIC8A RNASE4 RNH1 RNPEP RO60 ROCK1 RP2 RPL10 RPL10A RPL12 RPL13 RPL3 RPLP2 RPS10 RPS12 RPS15A RPS16 RPS18 RPS19 RPS26 RPS3 RPS4X RPS6KA3 RPS8 RPS9 RRAS RRAS2 RUFY1 RUVBL2 S100A11 S100A9 SBDS SCAMP1 SCAMP2 SCARB2 SCRN1 SCRN2 SDCBP SEC13 SEC14L2 SELENBP1 SEMA3C SEMG1 SEMG2 SERINC2 SERINC5 SERPINA5 SERPINB6 SFN SGSM3 SH3BGRL SH3BGRL2 SH3BGRL3 SH3BP4 SH3GL1 SH3GLB2 SHTN1 SI SKIC3 SKP1 SLAIN2 SLC11A2 SLC15A1 SLC15A2 SLC1A5 SLC26A2 SLC26A3 SLC2A14 SLC2A5 SLC30A4 SLC31A1 SLC35F2 SLC36A1 SLC39A2 SLC3A2 SLC44A1 SLC44A2 SLC44A4 SLC52A3 SLC5A1 SLK SMIM24 SMPDL3B SMS SNAP23 SND1 SNX1 SNX2 SNX6 SNX9 SOD1 SORD SPAG9 SPINK2 SPINT1 SPON2 SPR SRC SRI ST13 STAMBP STARD10 STAT1 STAT3 STAT6 STEAP2 STEAP4 STIP1 STK24 STK39 STRAP STX12 STX3 STXBP1 STXBP2 STXBP5 SUGT1 SULT2B1 SVIP SYNGR2 SYPL1 SYT1 SYT7 SYTL1 SYTL3 SYTL4 TACC2 TAGLN2 TALDO1 TAOK3 TARS1 TBC1D10A TBC1D17 TBC1D4 TBCA TC2N TCP1 TECPR1 TFG TGM2 TGM4 TIMP1 TKFC TKT TLN1 TMBIM1 TMC4 TMC5 TMED10 TMED2 TMED9 TMEM63A TMOD3 TMPRSS2 TMSB4X TNPO1 TOLLIP TOM1 TOM1L1 TOM1L2 TPD52 TPD52L2 TPI1 TPM4 TPMT TPP2 TPT1 TRAFD1 TRAPPC3 TRIM25 TRPM8 TSG101 TSN TSPAN1 TSPAN6 TSPAN8 TSTD1 TTC38 TTC39A TTLL12 TUBA1C TUBA4A TUBB TUBB4B TWF1 TWF2 TXN TXNDC17 TXNL1 UAP1 UAP1L1 UBA1 UBA5 UBA6 UBC UBE2D3 UBE2L3 UBE2N UBE2V1 UBE2Z UBQLN2 UBR4 UBXN6 UCHL1 UCHL3 UGDH UGP2 UMAD1 UNC13B UNC45A USO1 USP14 USP5 USP7 USP9X VAMP2 VAMP8 VASP VAT1 VCL VCP VPS13C VPS26A VPS28 VPS35 VPS36 VPS37B VPS37C VPS4A VPS4B VTA1 VTN WARS1 WASF2 WASHC4 WASHC5 WBP2 WDR1 WDR7 WFDC8 XPNPEP1 XPO1 XPO7 YARS1 YBX1 YES1 YKT6 YWHAB YWHAE YWHAG YWHAH YWHAQ YWHAZ ZC3HAV1 ZG16B
Column: 42003_2022_4349_MOESM4_ESM.xlsx-Total_minus_Surface_of_PC3exo-Gene_name
Caption: and (iii) supernatant proteins left after isolation of surface proteins (Total minus Surface) (Figs. **1**)  Supplementary Data 1

Genes (74): AGRN AKAP4 ALAD C1QTNF1 CALR CALU CASP14 CHMP1B CHMP3 CHMP4A CLTA COL18A1 CRTAC1 CTSD CYB561 DCD DNAJC3 DSG1 ECM1 FGA FLG2 FTH1 GAS6 GGCT GPX4 GSN H3C12 H4C6 HRNR HSPA2 IFITM1 JUP KRT1 KRT10 KRT14 KRT16 KRT2 KRT5 KRT6B KRT8 KRT9 LTF MAPRE1 MARCKSL1 MYL12A NME3 NUCB1 NUCB2 OS9 PDCD10 PITHD1 PPIB PPP2CB PRSS1 PSMA3 PSMB6 PTGDS RAB11A RALA RCN2 RDH11 RPL28 RPS3A S100A7 S100A8 S100A9 SDF4 SEMG1 SEMG2 THSD4 TPM4 TUBA1B UMAD1 UMOD
Column: 42003_2022_4349_MOESM6_ESM.xlsx-Sheet1-preferredName
Caption: based on seven criteria: (1) expression in cytosol, (2) putative involvement in disease development, (**3**)  Supplementary Data 3

Genes (53): ACP3 ACTB ACTN4 ALB ALDOA ANPEP BASP1 CKB CLU CNDP2 DOP1B DPP4 DYNC1H1 EEF1A1 EZR FASN FN1 GAPDH HP HSP90AA1 HSP90AB1 HSPA1B HSPA2 HSPA8 HSPB1 KLK3 KRT1 KRT10 KRT2 KRT6A KRT9 LCP1 LTF MGAM MME MYH9 PDCD6IP PGK1 PIP PKM PLPP1 RAB27B RAB3D SEMG1 SEMG2 TACC2 TGM4 TUBA1C TUBB TUBB4B UBC VCP YWHAE
Column: 42003_2022_Article_4349.nxml--Gene_name
Caption: Among the fifty most abundant proteins identified in the surface fraction of SF-sEVs were semenogelin-**1**  Fifty-three proteins found more abundant in the surface fraction from SF-sEVsSEMG1SEMG2ANPEPFN1MMEFASNCKBCLUKRT1ACTBTGM4ALBACPPDPP4KRT10PIPHSP90AA1HSP90AB1LTFMGAMHSPA8HSPA1BKRT2MYH9PDCD6IPKRT9BASP1LCP1KLK3UBCDOP1BYWHAETUBB4BPKMCNDP2DYNC1H1GAPDHPLPP1EZREEF1A1RAB3DRAB27BHSPB1HPACTN4ALDOATUBBPGK1KRT6ATUBA1CTACC2HSPA2VCP

Paper: PMC9780212 (part 2 of 2)
